Paper: PMC10817939 (part 1 of 4)
Gene lists read by software from the paper's tables and supplementary files (Rummagene). Names were converted to human gene symbols, whatever the organism studied; row order is not kept.

Column: 41467_2024_45141_MOESM4_ESM.xlsx-Sheet1-Unnamed_1; 41467_2024_45141_MOESM5_ESM.xlsx-Sheet1-Supplementary_Data_2; 41467_2024_45141_MOESM5_ESM.xlsx-Sheet1-Unnamed_7; 41467_2024_45141_MOESM5_ESM.xlsx-Sheet1-Unnamed_14
Genes (370): MECOM, RNF135, ZNF280A, MYLIP, RNF38, RNF24, RNF44, ZNF598, TRIM49, STUB1, RBBP6, RSPRY1, TRIM71, ZFP91, ZNF521, TRIM32, TRIM49B, MARCHF9, HECTD1, VPS41, TRIM39, ZFPL1, MKRN1, TRAF2, RFWD3, MGRN1, DTX2, TRIM25, TRIM64, NFX1, PLAG1, RNFT1, HECTD3, TRIM65, CUL9, PCGF1, RNF7, DTX1, DTX3, ZNRF3, AMFR, TRIM22, RNF223, BRCA1, WDSUB1, TRIM9, TRIM63, RAG1, RNF144B, VPS11, TRIM7, TRIM38, AREL1, WWP1, RNF149, RNF130, TRAF5, MARCHF7, UBE3B, MIB1, RNF10, CHFR, RCHY1, LNX2, RNF225, RING1, TRIM62, RNF175, MAEA, SIAH2, TRIM24, HERC2, PRKN, RNF180, TRIM41, RFPL4B, MEX3C, TRAIP, RNF185, MARCHF8, RNF212, RNF146, RNF25, IRF2BP2, TRIM3, TRIM4, TRIM17, RNF186, RNF187, RNF122, RFPL3, UNK, RNF121, UBE3C, RNFT2, RNF5, RAPSN, ZXDC, RNF34, PDZRN4, RNF128, RNF216, PELI1, TRIM10, MYCBP2, TRAF4, TRIM8, VPS8, PJA2, NEURL3, RFPL4AL1, SIAH3, TRIM47, RLIM, TRIM74, RNF8, LTN1, TRIM49D1, MARCHF3, UBOX5, NSMCE1, ZFTRAF1, PCGF6, SCAF11, TRIM13, PELI2, DZIP3, LNX1, SMURF2, RNF19B, KMT2C, PEX10, E4F1, RNF39, RNF41, TRIM60, RNF6, TRIM34, RNF111, DCST1, TRIM6, RMND5A, RFFL, MARCHF11, NEURL1, PHF7, RNF43, MID2, RNF182, ZNF341, XIAP, TRIM27, MEX3B, ZNF511, UBR4, PJA1, MID1, TRIM36, HERC6, RNF151, TRIM11, TRIM23, RNF141, UBR3, ZNRF4, MARCHF6, KCMF1, TRIM21, RBX1, PCGF2, TRIM49C, ARIH1, TRIM40, PLAGL1, CBLC, HERC5, HECW2, BIRC2, UNKL, MEX3D, RNF215, CNOT4, RNF212B, TRAF6, TRIM42, RNF170, TRIML1, RNF19A, RBCK1, UBR1, OBI1, NEDD4L, TRIM15, RNF4, UHRF1, RNF11, CCNB1IP1, RFPL2, PCGF5, TTC3, LONRF2, UBE3D, UBR7, MNAT1, NEDD4, CBLB, SH3RF2, RNF166, TRIM35, FANCL, TRIM46, TRIM51, PEX2, PHRF1, TRIM28, TRAF7, TRIM52, RNF214, MIB2, TRIM72, TRIM64C, RNF40, CGRRF1, MARCHF10, RNF217, RNF2, TRIM69, ZNRF1, NOSIP, HECW1, RNF144A, TRIML2, AFF4, TRIP12, RNF123, MARCHF4, TRIM45, RNF157, RAD18, LONRF1, RC3H2, TRIM68, ZNRF2, RNF126, TRIM58, TRIM64B, PCGF3, NHLRC1, RMND5B, HACE1, TRIM54, TRIM5, SHPRH, TRIM73, PRPF19, MDM4, TRIM77, TRIM61, PDZRN3, UBE4A, BARD1, TRIM33, RNF113B, RNF26, WDR59, RFPL4A, TRIM56, HERC3, TRIM43, RNF168, TRIM43B, CBLL1, TRIM67, RNF20, RNF32, RNF220, RNF133, MARCHF5, UBR5, RNF114, SIAH1, RNF167, RNF224, TMEM129, RNF145, PELI3, TRIM31, LRSAM1, BMI1, RNF14, RNF181, UBE4B, RNF31, RNF112, RNF207, TRIM37, DTX3L, MEX3A, RNF150, TRIM48, RNF222, ZBTB12, HERC1, BFAR, MKRN3, CBLL2, TRAF3, PEX12, HECTD4, PML, RNF125, DTX4, HUWE1, TRIM2, RC3H1, UBE3A, RNF213, IRF2BP1, RNF13, BIRC3, HLTF, SMURF1, RNF113A, SYVN1, WWP2, TRIM50, RLF, BRAP, SH3RF3, HECTD2, KMT2D, RFPL1, RNF183, IRF2BPL, RNF115, NFXL1, G2E3, TRIM59, TRIM55, SH3RF1, CBL, MAP3K1, PPIL2, RNF152, RNF103, RNF148, IHO1, UHRF2, RNF138, MKRN2, HERC4, MARCHF1, ARIH2, VPS18, NEURL1B, TRIM26, ARK2C, BIRC7, MARCHF2, ANAPC11, COP1, MSL2, MUL1, ANKIB1, UBR2, RNF139, RNF169, LONRF3, RNF208, RNF17

Column: 41467_2024_45141_MOESM7_ESM.xlsx-Sheet1-Unnamed_1
Genes (21): MEX3C, RNF217, MEX3B, RNF135, AFF4, AMFR, BIRC2, RNF130, MARCHF8, BFAR, RNF168, AREL1, OBI1, RNF220, RNF214, ANKIB1, ARIH2, ARIH1, BARD1, RNF215, ANAPC11

Column: 41467_2024_45141_MOESM8_ESM.xlsx-Validated-Supplementary_Data_5
Genes (50): C1QBP, TPR, TRIM28, KPNA6, GSTO1, CHD4, XPNPEP3, RPS10, CS, EIF3H, UQCRC1, CKMT1A, EIF1AX, UBR5, FLII, BAG2, DENR, MRS2, DDX28, RPS27A, PSAT1, BCKDK, PGD, BUB3, SUPT16H, STRAP, NAT10, HSPA6, CNN3, TIMM50, ATAD3A, SUPT5H, PPP2R2A, EIF2S1, NDUFA9, AIFM1, WDR6, PDIA4, PRP4K, DNAJC7, KPNA1, TMED10, ABHD10, ATP5F1C, PSMC3, SFXN1, PSME3, DNAJA3, KIF2A, DPM1

Column: 41467_2024_45141_MOESM8_ESM.xlsx-All_proteins-Unnamed_5
Genes (926): HNRNPLL, TUBB8, RBM26, PGD, SMNDC1, RPS3A, RPS13, HNRNPL, FARSA, NSUN2, CNPY2, KPNA1, EWSR1, TLN1, GAPDH, DCTPP1, NUCLEOLIN, PDHB, NAP1L1, LRRC59, EIF3H, UBXN7, FKBP3, SRPRA, RYBP, EIF3L, RPL21, SUB1, GID8, RBMX2, MAGOHB, PDIA4, ACLY, PSMD7, TKT, NEMF, COPB2, MARS1, RPS6, VDAC3, HNRNPA2B1, ABCD3, RAB10, EIF3B, PEBP1, SYNCRIP, CFAP20, MYBBP1A, SUN2, HACD3, HNRNPA3, XRCC5, PPP2CB, MAP1B, OAT, FIP1L1, FKBP4, KPNA6, RPL7, CALU, CSE1L, LARS1, EFTUD2, DLAT, LARP1, TUBB4B, NUCKS1, SRSF7, ACADM, XPNPEP3, PRPF8, PRPF38B, PPP2R2A, CYB5R3, ARL6IP4, EIF2S1, YBX1, RPA1, NAP1L4, RPL36, PHGDH, NOP58, POLR1F, TOMM22, RPS26, NEDD8, ELOB, SRP9, MATR3, HNRNPK, ACTR3, TXN, MAP4K4, EIF5, RPS7, NPM1, PTGES3, PDCD5, PTBP1, ARPC4-TTLL3, GART, RPS3, EPB41L2, FBLL1, RAN, STK38L, EIF2S3, WDR83, DRAP1, MCM3, SF3B1, UBE2M, SSB, SMARCA4, CKAP5, GAR1, CAPRIN1, DDX42, NUDT21, HSP90AA1, NONO, RPN1, PDCD6IP, ZNF706, PIH1D1, BCAP31, RPLP0, PPM1G, FSAF1, CDK1, PSMD4, ANXA5, FAF2, TBCA, HNRNPDL, CSNK2B, IGF2BP1, ANKFY1, RPL22, UBR5, RPS19, HSPB1, PAICS, VDAC1, IRS4, RPS10, RPSA, CANX, TAB2, SLC25A3, RPL32, ALB, CKAP4, VIM, WDR70, TAF15, MYH9, RTF1, CFL1, PPIB, CYC1, CACTIN, HNRNPA1, HMGB2, DDX17, FRA10AC1, CDK11B, TUBB4A, TMPO, RPL30, PFKFB2, ACAT1, MYH14, PRMT5, GPATCH1, ATP5F1A, CPSF6, TPR, XRN2, PPIL3, PCBP2, UBE2O, RP9, KHSRP, BCCIP, PARK7, PDAP1, RPL9, DRG1, HDGF, RANBP2, RPL27, HSPA8, MIF, HSPA1B, SPIN2A, ACIN1, SF3A3, RPL18, RPS15, CCAR1, DHX9, RPL29, H1-2, STK26, BZW1, NMT1, C1orf35, TSLIG3A, SNRPD2, SPIN3, PITPNB, MSH6, SF3B4, HNRNPUL1, YWHAH, SAP30BP, SUPT16H, RPL14, SUPT5H, PRP4K, RPN2, CCT2, RPS23, TUBB, VDAC2, PPM1B, DHX40, UBE2N, PRRC2A, JAK1, PUF60, YBX3, RPL13A, PPA1, PGRMC1, HMGB1, ZNF207, PSMB5, CWC25, RPL28, MRTO4, EEF1A2, TUBB6, BUB3, PARP1, SRSF5, SSRP1, DDX47, POLR2H, EIF2S2, XRCC6, FEN1, RBBP6, WDR6, TOP1, SKP1, RIF1, UBE2E3, DBN1, ACTN4, RAB11A, CAP1, DHX16, ERP29, ATP5PB, RPS9, H4C1, RPL12, ALKBH5, ACP1, BTF3, PSIP1, CLTC, SRSF11, LUC7L3, PTMA, RPS18, RARS1, FRG1, PRPSAP1, WDR77, MGA, SERPINH1, RPLP1, UPF3B, TMEM33, SRSF10, TOMM40, RPS15A, MYL12A, ACOT9, ARF3, RBM6, TAB1, TXNDC5, TBC1D10B, SAR1A, EIF3K, FASN, IPO7, ALDOA, RPL36A, PSMA2, BMS1, RPS11, LYAR, LBR, MYL6, DPY30, AHSA1, ACTG1, BAG2, HSP90B1, MFAP1, HNRNPH2, TRIM21, CTPS1, PLS3, YWHAB, PSME3IP1, FLNA, RBM3, MAT2A, EIF2AK2, WBP11, HSPD1, PSMA4, STOML2, PSMC2, DDB1, MYH10, RPL3, RPS16, MRS2, NDUFA9, LUC7L, WARS1, SON, PSMC3, TAB3, TAF4, G3BP1, SLC25A4, DDX41, ARHGDIA, ABCE1, LSM14A, H1-4, HNRNPU, RPL10, LTA4H, CAPZA1, SF3B5, SET, SRPRB, NACA, SNRPE, C4A, SNRPD1, SND1, RPL5, RPL18A, STRAP, CCT7, CIRBP, RPS25, USP15, SPTAN1, CCT4, IGF2BP3, SRP14, DHX30, STEEP1, AK2, ZNF638, EIF5A, RSL1D1, ATIC, SSR4, TAF2, ZNF326, AHCY, HNRNPR, PFDN2, KPNB1, COPA, PSMB2, UPF1, CALR, FUBP1, SPIN1, PRDX3, AP3D1, ACO2, SATB2, NPEPPS, EIF1AX, TCP1, EIF5B, RUVBL2, DDX46, PRDX6, TUFM, IQGAP1, PSMB1, ACAP2, RTCB, RBM15, ALG13, DDX39B, TRA2A, H3C1, E2F7, H3-7, EIF4A3, NOB1, DPM1, PDCD10, CLNS1A, G3BP2, PABPC1, RPL24, CAPZB, PPP1CC, INTS3, RAP1B, HBS1L, SCYL2, RPL35, VCP, AGL, EIF4B, RPL17, SNRNP70, ZRANB2, KLHDC4, NME1-NME2, HNRNPF, HTATSF1, SRSF6, SART1, UBAP2L, UBE2H, ARGLU1, CALM1, SLC25A11, SFPQ, PHF5A, YWHAZ, SLC25A1, UBE2L3, CORO1C, PSMD3, DIS3, SRSF4, GTF2I, PGAM5, UBE2E1, ALDH9A1, SRRT, KARS1, PSMB6, HSP90AB1, C1QBP, CTPS2, JMJD6, TCOF1, PSMD11, PDIA6, CWF19L2, DDX21, RCN1, CCAR2, RAB5C, SCD, ATP5F1D, NAA15, DDX1, SLC25A6, EEF2, NAMPT, RPL38, SF1, C12orf43, MCM4, EPRS1, PRPF31, RSRC2, COXFA4, GSTP1, RBBP7, TSN, DHX38, GTF2F1, COIL, DENR, EIF3A, HDGFL3, SRSF2, AKR1B1, MTHFD1L, RPL6, CCT8, ZC3H15, H3C15, DHX8, TSLIG3B, RRP1B, ABCF2, MTDH, PSME3, PSMC5, CYCS, PKM, SF3B2, SRSF1, UBA1, ANXA2, HSPE1, ATP1A1, TRA2B, PSMA3, PRDX2, ALDH18A1, EIF3C, MAP3K7, HNRNPD, RPS27, GPI, OBI1, HDGFL2, CSNK2A2, QPCTL, IMPDH2, CSDE1, TIMM50, CMTR1, RPL8, PPP1CA, ACTB, RPL7A, SLC25A5, CLASP2, PHKA2, H2BC11, CKB, RAB1A, TUBA1B, FXR2, RPS24, RACK1, PABPC4, HSPA4L, RPS2, RIOK1, BSG, RBM27, AFDN, TALDO1, MDH2, PRPF19, NHERF1, EIF3G, MARCKS, KPNA2, TMCO1, TBL2, CBR1, SFXN1, PSMA7, CCT6A, DOCK4, ACTC1, ATP5F1B, CLIC1, MAP7, ATP5F1C, ETFA, CDC42, PFKFB3, HSD17B10, CDC5L, YWHAG, SRSF9, ATP5PO, RSRC1, ARF4, SNRNP27, IPO8, RPL34, SEPTIN2, NTPCR, MDK, PSMC1, NOLC1, RPL23, TPD52L2, ERH, CDC37, CACYBP, PNP, CFDP1, CAND1, PSMC6, LRRC47, IVNS1ABP, BTF3L4, C11orf58, EIF4H, IARS1, ST13, RBM8A, SNW1, LUC7L2, AHCYL1, LRPPRC, RPL27A, RPS29, TRAP1, TUBB2A, RBM10, C1orf52, FUS, ABHD10, PSMD1, IGF2BP2, BCKDK, RUVBL1, ABCF1, RANBP1, DDOST, PPP2R1A, PHB2, POLDIP3, ILF3, FLII, OTUD4, UTP20, RPL13, ODR4, HMGB3, CHD4, RPS21, STIP1, CCDC124, SEC63, PDIA5, FAM133B, SRRM2, ILF2, IK, RCC2, U2SURP, MAPRE1, H2BC12, RANBP10, SF3B3, RPL23A, TXNDC17, EEF1D, FBL, TPM3, DYNC1H1, RCN2, FABP5, SNRPN, TUBA1A, WDR26, PHF6, PCNA, TARS1, RPS4X, UQCRC1, S100A9, RPS8, PRPF40A, ATAD3A, CFL2, GTF2F2, CHERP, SNRPD3, GTF2E2, ACTN1, HDX, GPALPP1, TFCP2, CBX5, MTPN, ANP32B, PABPN1, PDIA3, ZNF428, PYCR2, SHMT2, MYO1C, UTP25, MTREX, ETF1, TUBB2B, RBM14, HSPH1, H1-3, RPL26L1, NUDC, COPB1, HNRNPH1, DNAJA2, HMGA1, U2AF2, RPS5, HSPA6, KIF2A, PELO, NUDT5, ZCCHC17, API5, RPL15, RPLP2, ANP32E, BOLA2, DHX15, KCTD12, HSPA4, EIF4A2, HNRNPC, RPL4, SNRNP200, PTS, RANBP3, SNRPA1, RPL10A, GNL1, GNL3, TMA16, EIF3I, PSMA6, PHKG2, RPAP3, UCHL1, PSMD2, GSPT2, PSMD10, GSTO1, DCTN2, RBM39, CIRSR, MTHFD1, CBX3, EIF3D, ANP32A, EIF3E, PLK1, FDPS, CDKN2A, PGK1, CLASP1, PRPF6, PGAM1, DNAJA3, EIF4G1, H2AX, PPIA, SLU7, MCM2, PES1, MDH1, CKMT1A, DDX28, THRAP3, SPTBN1, EIF4A1, COPRS, HDAC1, RPS27A, LDHB, GDI2, EEF1B2, GNL3L, EIF3M, PPIG, RPS20, HNRNPAB, ROCK1, PHKA1, SLC1A5, COX4I1, NELFE, SATB1, DNAJC7, VCL, FAU, ELOA, LDHA, STK38, BCLAF1, PRKDC, ALYREF, GANAB, EIF1AD, USP39, AGK, GLRX3, MYO1D, CMBL, CNN3, FMR1, RBMX, MSH2, TRIM28, PA2G4, ANXA6, CPNE3, OGT, SERBP1, NDUFS3, EIF3F, PLEC, PHKB, HNRNPA0, GLO1, CSNK2A1, SLAIN2, PSPC1, UQCRC2, PRPSAP2, PHB1, PRDX1, ENO1, PRPS1, RPL31, MCM6, RBM25, TARDBP, ACTBL2, XPO1, DUT, TAGLN2, OLA1, DEK, PSMC4, ATP2A2, APRT, RNH1, MYO6, CAMSAP3, RPL37A, YWHAQ, NASP, RPL35A, SPINDOC, DCTN1, PFN1, P4HB, PSAT1, RBM17, SLFN12L, MCM5, HIRIP3, RTRAF, SRSF3, MRPL14, HNRNPM, RPS12, GSPT1, IPO5, SMU1, AIFM1, PPIL4, EEF1A1, EEF1G, TMED10, CS, SF3B6, U2AF1, DDX3X, SREK1, NKAP, BCAS2, TSR1, RPL11, CPSF7, PRPF38A, STMN1, CCT5, DDX50, H2AZ1, DDX5, H3-3B, CCDC88A, YWHAE, SLC25A13, HSPA5, PCBP1, MCM7, GOT2, TPI1, HSPA9, PRMT1, RPS14, EZR, RPL19, DARS1, DNAJA1, H2AC20, SFSWAP, ACTR1A, RANGAP1, NAT10, DCAF7, SREK1IP1, ELAVL1, KRT10, CAD, FXR1, SF3A1, CCT3, EMD, PSMA5, HDLBP, MOB2, ORC2, TRAF4, KHDRBS1, SRRM1, RAB7A

Column: 41467_2024_45141_MOESM8_ESM.xlsx-FC2Cutoff-Unnamed_2
Genes (324): HSPA4L, EIF2S3, DNAJC7, PA2G4, PPA1, DEK, RPS27A, UBE2E1, MSH6, TMCO1, ORC2, EIF2S1, RANBP3, RPL37A, RBM8A, GSPT1, TBL2, GPALPP1, HNRNPLL, AP3D1, FLII, RAB10, ALDH9A1, HSD17B10, RPAP3, DHX38, PDAP1, IQGAP1, UBE2H, GLRX3, AFDN, KPNA1, BCAP31, GOT2, CSNK2A1, GNL1, EIF3F, S100A9, PES1, SF1, CLASP1, HMGB3, CACTIN, MTHFD1L, EIF5, PPIL3, STK26, CFDP1, CSDE1, UBE2N, HBS1L, H3C1, CDK11B, EIF1AX, NMT1, MRS2, TRIM28, ALB, MCM3, ANP32A, BSG, NASP, SMARCA4, HDGF, AKR1B1, GTF2F1, NDUFS3, VCP, NOLC1, H1-4, ERP29, SRSF9, PPP2R2A, UBE2O, GTF2F2, CCAR1, ATIC, COPB2, C1QBP, FRA10AC1, FKBP4, MTDH, DPM1, LBR, SRSF2, CPNE3, PPP2R1A, DCTN1, XPNPEP3, IK, MCM2, SREK1, DNAJA3, HMGB1, CWF19L2, CHD4, GSTP1, LARS1, PSME3IP1, NEMF, EPB41L2, SLC25A13, HMGA1, DDX47, CPSF7, CKMT1A, HTATSF1, DHX16, CBR1, H2BC11, TFCP2, GSTO1, TXNDC5, SAR1A, KIF2A, SRPRB, SUPT5H, TXNDC17, ARHGDIA, PSME3, PSMD10, ARPC4-TTLL3, CNN3, PPP2CB, PSAT1, TMED10, TARDBP, WDR6, SNRPN, MSH2, SLU7, JMJD6, CAP1, SRPRA, BUB3, GDI2, PRP4K, C12orf43, HNRNPAB, EIF1AD, CAD, EIF5B, RSRC2, NOP58, NACA, PSMC6, DENR, HDGFL2, DRAP1, MTREX, HNRNPDL, RPS10, CS, HSPA6, SAP30BP, GTF2E2, CKB, C11orf58, PDIA4, UQCRC2, CFL1, USP39, PTMA, SND1, NHERF1, RPA1, NAT10, ALDH18A1, UBE2E3, API5, SMU1, BTF3, DPY30, STRAP, FUBP1, CSE1L, ANP32B, PDIA3, INTS3, ABCF1, SRSF1, PHF6, EIF4H, AIFM1, KPNA6, DIS3, ABCF2, SEC63, RBBP7, RBM27, NUCKS1, AK2, POLR1F, DDX28, EIF3D, BCCIP, RAB5C, PAICS, STMN1, FABP5, EIF2S2, DDX41, TPR, CMTR1, ANP32E, HDGFL3, SNRNP70, CMBL, PSIP1, UBXN7, EIF3M, SRP14, ATAD3A, RYBP, EIF3H, EIF2AK2, PTGES3, ZNF428, PARP1, CDC37, LRRC59, RANGAP1, FSAF1, BCKDK, PDIA5, ELOA, H2BC12, MRTO4, SET, CBX3, LRRC47, OLA1, UTP25, SFXN1, ACOT9, PEBP1, RANBP10, NUDC, PSMB2, CTPS2, PSMD4, DDX42, PSMA2, SNW1, DDB1, NAA15, EIF3L, UPF3B, PSMC3, DCTPP1, CBX5, IPO5, MAPRE1, ABHD10, SRRT, UBR5, SUPT16H, DUT, DHX8, RPL26L1, ACAT1, CTPS1, PSMD1, LYAR, MDH1, NELFE, TRAP1, HMGB2, DHX40, PYCR2, SSRP1, TSR1, PDCD10, BTF3L4, HIRIP3, UQCRC1, CALU, CDKN2A, PSMB6, MCM6, WDR70, NDUFA9, TRA2A, KLHDC4, SNRPE, NSUN2, SF3B6, SSB, UCHL1, PPIB, WBP11, CSNK2B, DDOST, ALKBH5, GANAB, C1orf52, AGK, BZW1, EIF3C, RTF1, CSNK2A2, H1-2, TIMM50, RCC2, EZR, PDCD6IP, PGD, BAG2, ATP5F1C, PARK7, GSPT2, ELOB, AHCYL1, RBM26, PELO, RBM15, PLK1, MRPL14, RPL5, FAF2, MCM4, ABCE1, APRT, PIH1D1

Column: 41467_2024_45141_MOESM11_ESM.xlsx-Sheet1-Supplementary_Data_8
Genes (1793): ANKH, RAPGEF4, OBI1, BLM, PITPNB, EYA2, C10orf71, RAI2, MOBP, HS6ST3, DENND4C, TTC14, USP49, LRRC1, BICDL1, VRTN, RFC3, KCNQ3, ZNF215, SLC25A12, DNAJC13, IGF2BP2, CHRNA3, HSDL2, CPVL, LRRC8C, POLR3A, NEO1, AGBL1, KIAA1328, MRPS23, GSC, PFDN4, HOMER2, CYP7B1, WEE1, CBLL1, RNF24, CACNA1C, INPP4A, HEPACAM2, CFHR2, GRP, CCNE1, MAGEA10, DPYS, LRRC19, RTKN2, KBTBD2, NHS, CHD1L, CTSC, OPRK1, ARID5B, IL1B, OTUD4, NOL11, POLE4, ASAH1, PLEC, ARL14EP, GAB2, SNX31, SYCP2L, SLC1A1, ZFAND6, NCOR1, IGSF3, TIMP3, YAP1, AAMDC, GAS2L3, SIDT1, OR52B2, PABPC1, CTNND1, SPIC, PDS5A, USP33, ARHGAP31, GAPVD1, CH25H, MCMDC2, ATOH7, GAD2, RTRAF, GPCPD1, PHKA1, CRADD, PHGDH, VCL, KCNA4, GTF2A1L, COLEC12, SCIN, SOS1, ZNF532, BASP1, SLA, GK, PODXL, EIF1B, PTPN12, GPM6B, EFHD1, CLOCK, SLN, SLC25A36, PPME1, YEATS4, GYG1, KCTD6, RAB18, TCAF2, HIPK3, MARCHF7, VTA1, MTRR, EPB41L3, PARD6G, RGS7, ZFYVE9, RIMBP3, GABBR2, CFAP126, HERC5, MYL1, MICAL2, B4GALT5, MAGEA8, LNP1, LMTK2, HPSE2, GCLC, RABGAP1, MSC, CNRIP1, RTL3, CHMP3, PTPRE, NECAB1, VIM, DPY19L1, FHL1, MTA3, C1GALT1C1, CLDN12, ZCWPW2, UNC5C, XDH, KDM4C, SLC35F3, GABPA, ERLIN1, OR5K4, TNFRSF11A, ATP2A2, GABRA3, VAMP4, COX7A2L, FN1, GSTA5, BMP2, ADAM12, LDLRAP1, C12orf42, TDRD7, ARHGEF5, KCNC1, NHLRC2, LITAF, BEND7, STEAP4, DOP1B, SPTLC3, IFIH1, BRMS1L, IGF1, FAM216B, PCGF5, SETD3, LRAT, ATP7B, MIOS, RAPH1, MFGE8, CFAP418, MFSD6, APOD, MYO5A, BFSP1, C10orf90, RPS27A, ERGIC2, CCDC138, FGFBP1, CYSLTR2, ARMC3, PLK4, GATA6, NETO1, RRP15, GAD1, EPN2, TMEM192, ECRG4, VSNL1, RXFP1, HHAT, CRYBG1, PPIG, PTPRQ, GIPC2, KCNE4, SAMD3, NMT2, SPATA13, WNT11, SMC6, SDC3, PGR, DLGAP4, DTNA, LRPPRC, EGFL6, CXCR3, TRMT1L, UNC5CL, PSD4, CTDSP2, TPBGL, WWTR1, ZNF596, IL12RB2, RPL37A, ELF4, PRSS1, ISG20, PUS7, KCNV2, KIF17, ABI1, STEAP2, HACD1, TDO2, ZHX1, XPO4, LHX5, ANKRD36, KLHL25, WDR72, CACNB4, KBTBD8, PYGO1, FREM2, LHCGR, EPC2, COL3A1, CLDN20, ZZZ3, ARMC8, SEC61A2, GPR141, TMCO1, COX7B2, COG2, ASAP2, TRIM64B, GCM1, NPAT, DAP, STAC, ITLN2, IL1R2, GPC3, EEPD1, KCNF1, TENT4A, TET1, SLC49A4, FGFBP3, MYO18B, RAP2C, CFAP61, THOC1, ALS2, CDH17, SDCCAG8, HAAO, FURIN, HIF1A, SH3BP5, SLC35G1, NEK5, STEAP1, EIF2AK3, SPANXC, PTPDC1, EIPR1, SERTAD2, EIF3A, ZNF638, PEX14, MRPL13, GDF10, SLC39A6, SERINC2, MANF, CCDC88C, CD302, GRPR, PLEKHA7, DLC1, TRIO, SLC29A3, E2F3, DUSP23, MYO9A, GDI2, WAPL, AKAP4, KCNK1, TTLL5, TRIM55, TRIM49, WSCD1, UBR4, GDPD2, SLC35B4, RGS22, LDAH, PLD5, HBP1, GPRC6A, OTUD1, RASL11B, KCNG1, ZCCHC13, DTL, ZNF536, BAZ1A, KANSL1L, RIN2, GALC, ST8SIA6, ITGA8, EXTL2, WNT2, UBXN8, FYB2, SNAP91, TBX2, NSD2, FHL2, BMS1, ZNF169, PEX5, OR5H15, SOCS2, MARCHF8, EDARADD, NAV2, AOPEP, RSPH3, SAMTOR, CLPB, ZNF354C, PRPS2, GCNT3, C3orf52, ACTL6A, DSEL, FAH, PDCL3, TRIB2, WNT3, MKX, LY86, SERPINA7, PMCH, VSTM5, LSM14A, PUM2, PRCP, CFAP69, KLHL5, KIF14, ADAMTS12, KLF6, PRMT8, PRKG2, KICS2, PACSIN2, LPAR1, TOP3B, MAGED4B, ITGB5, C1QTNF7, UGP2, RBM19, ABCA13, LRP5, RCAN3, JAM2, TNFSF4, RAB4A, TWSG1, NEK2, PRKCA, CCNY, STUM, CELSR1, ACVR1C, OGFRL1, RTP4, IKBKB, LGR4, DHX36, HES1, FAM204A, SLC12A8, SPARCL1, NFX1, BUB3, RNF152, PHACTR1, THBS1, MYRIP, IREB2, SLC30A10, CACUL1, UPRT, FRMPD4, ESYT2, GNS, PLSCR1, MAP3K7CL, DIS3L2, ZBTB2, CDC14A, TAF3, GALR1, KCNS2, GNG12, HEBP2, CACNB2, TSG101, CD99L2, EVA1A, POLQ, PARP1, LYST, TBC1D2B, PIK3CG, PBDC1, OTULINL, SSX2IP, ANK1, RTL9, NELL1, BTRC, DUSP4, CRACDL, SPINK2, LCOR, SEC11C, CFAP161, FOXD4, F3, NPC1, SYK, PPP1R17, BBS4, CAMSAP2, PRDM2, B3GNT2, PPP2R2C, SEL1L2, WDR11, FAM184B, CCDC191, CEP57, LIMS1, FER1L6, GARNL3, ITGB1BP1, CD44, FTHL17, PLIN2, POPDC1, SALL3, CXCL8, PPM1B, SYT9, PRMT2IP, WASHC3, RAB23, P2RY14, SHISA3, RP1, LRIT3, FH, MDN1, TFB1M, MTBP, HSPA13, SP5, WNT2B, DCX, CLDN2, SLC24A4, OXTR, CYP26A1, RB1CC1, HDGFL3, FEZ2, ACTN2, BBOX1, ASB9, CUL2, LANCL3, ATP6V1C1, HECTD2, TLK2, FAM193A, FRMD4B, RPIA, SEPTIN9, CD2AP, PACRGL, CX3CR1, BPTF, MED30, CNKSR2, ITPRID1, RNF175, MVB12B, MMP20, INSIG2, SND1, RIC1, C7orf25, NSMAF, FBXO11, PSMA1, NFXL1, PPEF1, PABIR1, ANKEF1, TMEM140, SPP1, RGS3, PLAC8, GCC1, AFG1L, SH3RF2, SLC35B3, AMOTL1, ABLIM3, EIF5B, IGF1R, CSNK1A1L, MN1, ORC5, PAK5, MASTL, GSDME, SANBR, DSPP, SCP2, PRB2, SPIRE1, CPE, PIEZO2, TEX46, FOXL2, RNF150, NTF3, KIAA1210, RHOJ, NEDD1, DDR2, FCGR1A, FHDC1, AMER3, LONRF2, HNRNPU, USP45, PFKP, EIF2S3, WNT8B, NTMT2, TASOR, SHB, ASXL2, UTP14A, BTBD3, GDNF, POPDC2, POU3F3, NUCB2, ZNF182, CADPS, REEP1, STAMBPL1, WDR7, PARG, ANKRD1, SDHAF4, ARX, B3GNT5, IGDCC3, PUS10, PSEN2, ALDH3A1, SPRING1, RAB10, OPALIN, ARHGAP25, TMCC3, NTN4, PROKR1, SH2B2, CYCS, FAM25A, ZC3H12C, ESF1, SEM1, ECT2L, POMC, XRRA1, RASGEF1A, VPS50, HDC, SPEF2, SYT16, CCR4, BCL11A, CRCP, PARL, PTCHD1, FEZF1, C5orf22, ZNF518B, KLHL6, KPNA2, CSNK1A1, TMEM178A, PCNX2, KIAA0408, CD5L, ODF1, BTAF1, OTOR, ZNF280D, EOGT, NEUROD2, SLC2A10, LMO2, RAB6B, CELF2, RALGPS2, WNK2, PFKFB3, RASD2, KCNN3, CRLF2, RCL1, MCF2, ABRA, PHACTR2, ASB4, MARCHF11, ARSD, PLEKHG7, SLC45A1, PRKRA, USP32, DHRS2, SERP2, RABGEF1, LYZL1, ANO5, MBP, DICER1, PRSS48, ISX, TAGAP, TMEM64, TBC1D14, FBXL5, GREB1, AQP11, NINL, CRTAC1, CAP2, USP40, UXS1, PPP4R3B, SV2B, PKHD1L1, ZNF280B, MAP3K21, YPEL1, MTFR1, BCLAF1, INSL4, DISC1, MAP1LC3C, PRTFDC1, NIM1K, CEP170, ZMYM4, NT5DC3, CCNB3, DIP2C, MMP13, TMEM252, CCDC126, CXCL6, LRRTM1, ASS1, ERAP1, TAPT1, TECTB, OSBPL11, PKM, AKAP1, DTHD1, HORMAD2, RPE, NARS2, REDIC1, OPN5, MELTF, TRIM42, CCDC39, CNKSR3, PANX1, AIFM3, GOLGB1, AK9, CHGA, FCRL2, CUL1, PRDM14, CD47, TLR2, GRB10, POU5F1B, PHEX, GMPR, GKAP1, MAP3K13, TASL, TMEM150C, LDOC1, TMEM200C, IPCEF1, CLCA4, LHFPL3, RHOU, APPL2, SLC41A2, RBPJ, RRM1, RRAS2, HUNK, MESD, ENOX2, ZBTB7C, CBLL2, ADAMTS16, GREM2, SCRN3, LDLRAD3, RD3, CHRNA7, GTF2B, CDX4, RPH3A, ALOX5, TBC1D19, EHD3, GEM, F9, PRNP, SCN11A, F5, B3GALNT2, SLC34A2, CD8A, RAB38, UBE2W, RFK, SEPSECS, ENKUR, DNAJB12, ARHGAP19, LRRC69, ABLIM2, MID2, PKHD1, ISM1, SETD7, PALM2AKAP2, GPR63, PUS7L, NOX5, RAB31, KIF2C, PLGRKT, TGM3, EXOC5, BBS7, KLRC1, RPRD2, ZNF697, MTSS1, SLC13A4, ZBTB35, HDAC4, PRUNE2, IYD, EFEMP1, ZFR, TTBK2, ZDHHC23, PAPPA2, SYN3, ACSL3, TBXAS1, ARLN, EML5, POLN, PRSS23, SBSPON, CEACAM8, TGFA, GBP5, HMGCS1, KCNA3, ATR, SETBP1, FIP1L1, TRIB1, SMC3, RBM47, EEIG2, GJB6, INTS6L, FLRT1, CHD2, GADD45A, CLDN18, FAM222A, KLHL31, ARSG, MYO18A, SWAP70, CAPRIN1, FUCA2, CCDC149, RANBP6, NEUROD6, AP3M2, EGR4, NEUROD1, ASAP1, NR2C1, SHTN1, IGSF21, HSPBAP1, LIPN, TFG, ZNF451, GCNT2, PAK2, CHCHD3, COA1, CFAP95, DNAJC6, EIF3H, TG, MAMDC2, ITPKB, HSPA4L, PDK3, METTL21A, MYOM2, CLEC2L, IQGAP1, PGM1, SERTAD4, MSH4, KANSL1, SRD5A3, MMP10, TASOR2, RAD23B, TEC, ACER3, APBB2, HRH2, MORF4L1, PHF21A, GNG11, ARHGEF3, CYP2J2, LPGAT1, YEATS2, KLRG2, LIPA, CD38, TUBA3E, COA5, GCLM, MAP3K19, KCNA5, RAB40AL, KRABD3, RNF216, ERCC6L2, SLC22A3, TMEM212, NBEAL2, TRAPPC9, HHEX, ROCK2, DEPDC1, GAS7, BAALC, CTAGE4, TRPV3, APOB, COL9A1, MCF2L2, SEMA4D, KDM2A, GPR68, RBMS1, ABCB1, ZNF438, URI1, NR0B1, TRAF6, IARS1, EAPP, MYCT1, HIBCH, LSMEM1, PPIL4, BAG2, TBXT, TULP4, QSER1, MTCL3, COL6A6, DLEU7, OGN, PDK1, RAB30, BLTP3B, TMEM26, PTF1A, DEPDC1B, AOX1, HTATIP2, MRC1, CNN3, LEPR, ST3GAL5, SPMIP5, PIK3CA, TACC1, LRTM1, CIROZ, PABPC1L2A, RETREG1, SULT1C3, DYNC1I1, GABRB1, GLYATL2, RWDD3, STAG1, PAPOLG, GRHL2, COMMD6, PRDX4, ARL1, PRLHR, CALCA, TOMM20L, LDB2, RIGI, ENAH, CCDC18, AKR1D1, ATP13A4, DDX20, PRR15, ACTR3C, BDNF, NPS, MYO1G, EXOC8, CR1, PNRC1, NUDT16, C7orf33, ARF4, SPACA1, CEP135, RPL38, RCOR3, STK38L, TRAF1, ERMN, SEMA5B, EBAG9, TMEM196, LPA, TSPYL6, KCNG3, XRN1, NEBL, SLC17A8, NRP1, ALDH1A2, KLRK1, ADAMTS2, MYOF, NPHP4, SH3BP4, STAB2, ZDHHC14, CDK5R1, NEUROG2, MXI1, BMP4, KTN1, TTC39C, TFPI2, MLLT3, RNF187, MAL2, CHST3, LYRM2, ARFIP1, ANKRD26, TXK, NKX2-2, TMEM266, C1orf115, IFT57, NT5C3A, PARVA, SLC5A1, ACTR6, GPR137B, LAMP5, PEPD, GNPTAB, C1QTNF9, FRZB, CMTM8, DNAJB9, FRRS1, PGM2L1, DOCK11, MSX1, COL15A1, PLXNA1, CRYBB2, EHF, MRTFA, GFM1, MAFB, PLAAT1, CDV3, TPD52L3, CD34, KPNA5, WIF1, PURG, OSTC, HECW1, IFT80, CERKL, TRIP12, PHLPP1, HAO1, ATP13A5, JRKL, TMEM236, HOPX, SOD2, ATP9A, CCN4, FAM114A1, GPR155, ZNF800, SHC3, SRPX, AGAP1, IGF2R, PGM2, DLD, CCDC71L, CALCB, SNX27, CFHR5, SLC30A7, GSTA1, RFX4, MBOAT2, RSL24D1, SUPT20HL2, ERRFI1, GPHRA, RGS12, SLC36A4, HK2, WDR19, ANXA5, NUP62CL, SNX29, TSGA10, RPS6KA5, FAM199X, SRGAP2, NCAPH, GSTA4, FRMD6, CA1, C1orf53, CCDC6, FBXO48, SCOC, SAXO6, PIAS1, SLCO3A1, ZNF281, TMEM244, MPHOSPH10, SHISA2, SPATA31C2, LCORL, BCL2, TMPRSS11D, CCDC42, TBC1D1, FOXD4L3, MSL3, LYPD6B, TMEM18, ZNF337, MAP2K5, CFH, STRN, ANAPC4, MRPL46, TMX4, TEK, ZCCHC4, HOXC13, GALM, COL6A5, ARL6, MARCHF6, DCT, WDR64, FAM236A, STK17B, AP1S3, TNKS2, RLN1, OOSP2, POP1, PARP12, ADCY2, FSD1L, TOR1AIP2, CITED1, SERPINE2, VNN1, CSF1, TMEM125, LRATD2, SLCO1A2, ELP1, UAP1, RPRD1A, CHD6, CNOT11, ANXA2, HLA-DRA, TM7SF3, A2ML1, CYP2C8, TMLHE, BORCS5, FAM90A7, RSU1, AGK, DNAJC21, DMXL2, ABCB11, HRH4, SEC22A, MIA3, PLAC1, GPR39, EXT1, ITGA9, MAP4, NEDD4L, SPATA18, CC2D2A, UNC5B, PHTF1, BMX, SERGEF, KMO, TRIM16, COLEC10, FRMD7, DNAJC3, MED23, FAM53B, GFPT1, GNAL, NUAK1, MEF2A, PHC3, ATP1B4, SLC44A3, MAGEB17, MRPL33, NCKAP5L, TJP2, CDC42EP4, SNX4, ZNF622, THUMPD2, ANGPTL3, CTSE, C1QL3, NALF2, CLSTN2, CTLA4, ZNF782, OR5AU1, DAPK1, PAPSS2, DUSP29, FMNL2, SMOC1, WDFY4, CLK1, PDE6H, NCALD, SYNPR, IFIT2, FUT9, CNGA1, HAPSTR2, CELF1, SLC38A1, DLG5, GBP3, CABLES1, TFAP2B, KCNE5, KPNA4, MSMB, GLCE, SPACA3, CENPF, MOSPD2, PHF6, DUSP14, CENPL, AUH, KL, BNIP2, OR13F1, TCOF1, PDE1C, KCNIP4, DGKG, RNF38, AIM2, BCAT2, GRIK1, RAP1B, MKRN1, MGLL, APBB1IP, NEK7, RIOX2, ANO10, STK32A, LCP1, VPS13D, ADAMTS14, MRPS28, FAM135B, DRD5, SLAIN2, RGL1, FAM124B, CD200R1, STYK1, RASGRP3, L3MBTL4, ADD3, KIRREL1, TMEM245, NUP153, FAM180A, RNF144A, SHLD2, NOL10, DLG3, HGSNAT, GSTA3, CIPC, N4BP2, UFM1, ABHD5, CD96, DUSP5, UBAP1, PRLR, TFAP2E, ST7L, SEL1L3, ZMAT1, HCCS, LRRC58, TEAD1, STK32B, CLEC14A, MED28, C9orf72, TSKU, NMU, CCDC80, SLC38A6, SLC5A12, BMP6, C1orf94, F11R, GNRHR, DOCK1, SEC61G, AKIRIN2, ESYT3, SRSF5, TRIM37, FANK1, RAB33B, NAA11, PSMC1, TBL1X, SCHIP1, ADARB2, RRP12, SDC2, ANKRD33B, CERS3, KCNMB3, CHAT, XPNPEP2, SPATA7, MMP7, HIPK2, PPP2R3A, RPTOR, CC2D1B, P2RY6, KCTD15, PXK, BOC, SPECC1L, BOLL, GK5, THAP12, MED6, HLA-DRB5, FLNB, SAMD12, CCDC38, FAP, F13A1, KIF16B, FAR1, CHIC1, MAGEA9B, CPA3, TRAM2, SMIM8, TRIOBP, SUSD1, VWA3B, CWF19L2, STEEP1, NSUN7, DCP1A, MAPK8, ALKAL2, SGK3, MGAM, COX6C, AADACL2, FGD4, TRPC4, DCLK3, FAM13C, NRAP, HMGCLL1, FERMT1, METAP1D, CREB3L2, SLC38A11, PMS1, CAPN9, ZNF860, VASH2, SLC9A4, TRMT5, CR1L, PKD1L1, RASSF3, SRBD1, TAF2, HCAR2, PSMA3, LY75, MAPK1, TJP1, PNLIPRP3, ZNF292, DNAH8, GSDMC, FRMD5, CD53, FAM20A, KIF26B, SP140, BIRC6, DBX2, PANK1, SAMD9L, TSTD2, H2BC11, BACH1, SLAMF6, FZD7, RUMY1, DIS3, SPAG9, NOTO, FUT8, SLC9A7, CXCR4, GPR85, BCAS1, PRTG, MKKS, TRIQK, KLF9, SCN9A, CEP63, ATRN, GPR160, SAA1, SEMA4F, EXO1, PRKCB, CBR4, BTG1, CMSS1, HEMK2, DSTN, CNGA3, NSG1, VEGFD, WDR48, STEAP3, INTS4, PLEKHG1, PSTPIP1, USP47, SMAD6, CHRFAM7A, ASPH, NUP210, SPATA6, C4BPA, TM4SF18, PEX3, C12orf56, SPART, ARNT2, IL7R, PHOX2B, KCND3, LOXL4, KIAA0319L, FAM162B, ANAPC1, ASIC5, DNER, FGD6, TARS2, NCAPG, TNFRSF11B, RAB2A, INSYN2B, SETDB1, PYROXD1, ACTR2, ZC3H13, STEAP1B, ABCA6, TRIM49D2, PTPRU, UQCRFS1, TBC1D12, NKIRAS1, EPS15, BRAF, TMX3, RALBP1, EBLN1, TMCC1, IDH2, IGF2BP3, RHOH, IPO7, DNMBP, NANOS1, PIP5K1B, NUP98, TMEM229B, SLAMF1, LBR, ABCB4, DOK6, DEK, SAMD9, NAT10, GRM8, PHYHIPL, DEUP1, SH3KBP1, BEND4, LDHB, PDSS2, THOC5, RPL39, MIGA1, SPAG4, STARD13, RAB40A, CREM, MAP7D2, SLC1A2, DOCK5, TTC7A, CAPN8, RASGRF1, ZNF706, HIF1AN, ABHD17C, PEAK1, LIN7A, PRKCE, ASB7, DNAJC10, TOP1, SIPA1L1, DYRK1A, RFLNA, PIWIL1, CTBP2, MRLN, RORA, NCOA3, NTPCR, SLC5A9, MRGPRX2, EFNB1, POLR2M, OR56B4, LSM6, PBRM1, ARHGAP8, LANCL1, TAF4B, E2F5, TARBP1, PARP14, CDK12, TMEM132D, SLC66A3, CASP7, CPNE5, OR5AC2, UBAP2, CLDN17, CTTNBP2NL, CP, CAMK2G, PIP, SH3BGRL2, SFRP5, LGALS3, NAT1, ARHGAP28, CDHR3, OR5K3, ULK2, PRPS1L1, OAT, DPP8, C10orf120, ATP23, SFI1, PSME4, LGALSL, HSD17B11, CSTA, SOWAHB, CCDC146, TRPA1, CASP8, MT1HL1, ANO2, GLUL, LPAR4, SGCG, GYS2, NMD3, CFAP36, ANKRD42, TMEM92, CDH19, PCED1B, CLRN3, SUB1, MTF2, TM6SF1, ASCL1, CSRP2, FOXJ3, MYT1L, SLC24A3, EFL1, RNF103, SLC4A3, DMTF1, PTPRJ, MSL2, KRTAP11-1, CD1A, CYP2C9, TRHDE, SMAD2, NR1I2, SGPL1, PGRMC1, CLVS1, INIP, NXPE2, SLC16A12, ADCYAP1R1, NUP155, ARHGEF17, JAG1, METTL8, TRIM60, DENND5B, CCDC74A, UBN2, NXF3, PAPLN, GAS1, VSTM4, FOXK1, UBE2H, MRPL44, AEBP2, ZNF396, CRACR2A, RBMXL2, NUP160, ALKBH3, RGPD5, WSCD2, EDN1, ATG2B, TACC2, FAM9C, BCL6, ANKS1A, RFC1, XKR9, ZNF32, TIMM23, SLC2A1, ADD1, MARCHF5, SPPL3, SLC20A2, GTF2H5, GBA3, CRIM1, SPTSSB, CHST8, ST6GAL1, LARP4, FAM76A, ST3GAL6, SERBP1, LMBR1, GLIS3, MAGEA11, PGBD5, CT55, SHPRH, C10orf53, CRTC3, POLR3B, SMIM20, TMPRSS2, MYO7A, ADCY9, GABRA4, CPEB2, GLRA2, INPP5F, OCIAD2, MLNR, ACSL5, LDB3, LGALS9B, HAL, OSBP2, PRAG1, TRDMT1, ACOXL, CLIP1, QDPR, CALCR, SUSD4, PITPNC1, GPD1L, KCNU1, PTPRA, CFHR3, RASSF5, DPYSL3, HOOK1, ST18, EBPL, ELK3, GIMAP7, RBM6, STOX1, KPNA1, PGCKA1, CDH22, IL17D, ABCC9, LIN9, MRPS9, CEP152, GNAZ, MUC7, BCL10, SPTLC1, LEMD3, LIMD2, ABHD18, TBX18, TOPAZ1, MLXIP, IFT81, SLC7A1, MMRN2
